Gene lists read by software from the paper's tables and supplementary files (Rummagene). Names were converted to human gene symbols, whatever the organism studied; row order is not kept.

Genes (7): IL10 IL13 IL2 IL4 IL5 IL6 IL7
Column: main.nxml--Cytokine
Caption: LINCO plex Kit (Millipore Corporation, Billerica, Mass; sensitivities for each cytokine are shown in **Table E1**)  Sensitivities of the assay (in pg/mL) (www.millipore.com)IL-1βIL-2IL-4IL-5IL-6IL-7IL-8IL-10IL-12IL-13IFN-γGM-CSFTNF-α

Paper: PMC7173120
